Paper: PMC6156876 (part 2 of 2)
Source: Rummagene, which extracts columns of genes from supplementary tables. Genes are given as human symbols even where the study used another organism, and not in the table's order.

Column: 12864_2018_5089_MOESM2_ESM.xlsx-Sex-hgnc_symbol
Genes (901): ABCA7, ABCB5, ABCD1, ABHD15, ABHD6, ABI3, ABR, ACO2, ACP2, ACSM1, ACTL8, ACVR1C, ADAMTS16, ADCY6, ADCY8, ADIPOQ, ADORA1, ADPRH, ADRB3, AGTRAP, AIRIM, AKAP11, ALAS1, ALDH16A1, ALDH8A1, ALDH9A1, ALG11, ALG9, ALK, ALPK2, ALS2, ANGPT4, ANKRD9, ANOS1, ANTKMT, APBA1, API5, APOE, APOL6, AQR, ARCN1, ARFGAP2, ARHGAP26, ARID1B, ARID5A, ARL4C, ARL5B, ARMC1, ARMC10, ARMCX2, ARR3, AS3MT, ASPA, ATG12, ATG5, ATP10D, ATP6V0A2, ATP6V0E2, ATP6V1C2, ATP6V1H, ATR, ATXN1L, ATXN7L3, ATXN7L3B, AUH, AVPI1, AZIN1, B3GNT6, B4GALNT3, B4GALT4, B4GALT5, B9D2, BAHD1, BAIAP3, BARX1, BBS12, BCL7A, BCOR, BET1L, BGN, BICD1, BKGD, BLOC1S4, BMPR2, BMS1, BNIP3, BOLA2B, BOLL, BRF2, BRIX1, BTBD7, BYSL, C10orf71, C14orf119, C17orf75, C1S, C1orf167, C3, C4orf33, C6, C8orf48, C9orf72, CACHD1, CASP8AP2, CAVIN1, CAVIN3, CBARP, CBFA2T3, CBLN4, CCDC127, CCDC22, CCDC25, CCDC3, CCDC92, CCDC97, CCL19, CCNY, CCP110, CCR10, CD3G, CD5L, CDC16, CDC26, CDC42BPG, CDC50A, CDH20, CDH6, CDIP1, CDK13, CDK19, CDK9, CDKN2B, CDO1, CENPC, CENPI, CENPL, CENPS, CENPX, CEP76, CETN2, CFAP36, CFAP410, CFAP52, CFAP53, CFAP69, CFAP96, CHCHD6, CHD8, CHEK1, CHL1, CHP1, CHRDL1, CHST13, CHSY1, CHTF8, CIB4, CIDEA, CIMIP2B, CKAP2, CKB, CKS1B, CLDND1, CLEC2L, CLIC2, CLUH, CMTR2, CNEP1R1, CNTFR, CNTN1, CNTNAP1, COA8, COL12A1, COL16A1, COL22A1, COMMD2, COQ5, CORO1B, CORO1C, COX16, CPA4, CPD, CPE, CRACD, CRISP3, CSDE1, CSRP2, CTCFL, CTU1, CTXN3, CXCR4, CYP1B1, DAP3, DAPK2, DAPK3, DCLRE1C, DCTN5, DDRGK1, DDT, DDX1, DDX3X, DDX5, DDX52, DEDD, DEGS1, DENND1A, DGAT2, DHFR, DHX34, DIPK2B, DKK2, DMGDH, DMPK, DMXL2, DNAAF3, DNAAF4, DNAH3, DNAJB1, DNAJC18, DNAJC25, DOP1B, DPH5, DPM2, DPM3, DPT, DRC11, DRC4, DSE, DSTN, DUSP26, DYNLT2B, EAF1, EEF1A1, EEF2KMT, EEPD1, EFHB, EFNB1, EFNB2, EFR3A, EIF1B, EIF2B1, EIF2S3, EIF4E, ELOVL6, ELP3, EMID1, EML6, EMP1, ENDOD1, ENHO, ENOPH1, ENOX1, ENPP4, ENSA, ENTPD5, ENTPD7, ENTREP1, ERAP1, ERCC8, ERI1, ERLIN1, ESD, ETFA, EXOG, EXOSC5, EYA1, FAAP24, FAM124A, FAM131B, FAM149A, FAM199X, FAM20B, FAM216A, FAM217B, FAM228A, FAM234A, FAM234B, FAR1, FASN, FBLN1, FBXO15, FBXO32, FBXO45, FDX2, FGFR1, FHDC1, FHIT, FHL5, FIBIN, FOLR2, FRAS1, FRRS1, FUNDC1, FUT8, FZD3, FZD6, G3BP1, G3BP2, GABRG2, GALE, GALM, GALNT16, GAR1, GAST, GDF9, GDPGP1, GEMIN6, GIMD1, GINS4, GJA1, GJC1, GLRX2, GLYAT, GMNN, GMPS, GNAO1, GOLGA7, GOSR2, GOT2, GPAT3, GPATCH1, GPM6A, GPR137B, GPS2, GPSM1, GREB1, GSE1, GSR, GSTM2, GTPBP8, GUCD1, GUSB, GXYLT2, H2BC15, H2BC5, HAS2, HAUS1, HAUS3, HDGFL3, HEATR9, HELLS, HERC4, HIBADH, HMGN1, HMOX2, HNRNPA3, HOPX, HP, HRH1, HRH2, HSDL1, HSP90B1, HSPA13, HTATIP2, HYKK, ICMT, IFNAR1, IFNGR1, IFT140, IGF1, IGF2R, IL17D, IL1R1, IMMP2L, INTS4, INTS7, IQCB1, IRGQ, ITM2C, ITPK1, JMJD6, JOSD1, JPT2, KBTBD11, KBTBD8, KCNH4, KCNH8, KCNK3, KCNQ3, KCNS3, KCTD1, KCTD21, KDM6A, KHDRBS2, KIF2A, KLB, KLF5, KLHL31, KLHL9, KLK4, KNTC1, KPNA2, L2HGDH, LACTB, LAMA4, LAMP2, LARS1, LBP, LCMT1, LCMT2, LDHD, LEF1, LHCGR, LIPE, LIPT1, LMBR1L, LMNB2, LONRF1, LPL, LRRC10B, LRRC24, LRRC28, LRRC30, LRSAM1, LTV1, LY96, LYSMD4, M6PR, MACIR, MAD2L1, MAFB, MAL2, MANBA, MANEA, MAOB, MAP1A, MAP2K6, MATR3, MBD4, MCAM, MCM10, MCM6, MED16, MED20, MED22, MED8, MED9, MEGF9, MEI1, MESP2, METTL1, METTL16, METTL23, METTL24, METTL5, MFAP1, MFAP2, MFAP5, MFNG, MGAT1, MGST1, MICU2, MIEF2, MINDY2, MIS12, MKRN1, MLLT11, MLN, MLST8, MOB1A, MOB3C, MRPL13, MRPL16, MRPL20, MRPL28, MRPS33, MRPS35, MSTN, MSX1, MTAP, MTF1, MTFR1, MTFR2, MYBPH, MYCL, MYLK3, MYMK, MYO1A, NAA60, NADK, NANOS3, NAP1L1, NAPG, NARF, NCLN, NEK5, NEMP1, NEURL3, NHERF4, NIPA1, NISCH, NKAIN1, NME1, NNT, NOC2L, NOG, NOL6, NOP58, NOS2, NOTCH2, NPC2, NR1D1, NR3C2, NT5C3A, NT5DC2, NTRK2, NUP205, NUP50, NXT1, NXT2, OAF, OARD1, OAT, OOEP, OTUB2, OXLD1, PABIR1, PAFAH2, PANX1, PARD6A, PARD6G, PARP8, PASK, PAX9, PBX1, PCED1B, PDC, PDCD11, PDE10A, PDE4B, PDE6D, PDGFC, PDIA4, PDK1, PDRG1, PDS5A, PEA15, PENK, PEX12, PGCKA1, PHAX, PHLPP2, PHYHD1, PI3, PIAS4, PIP4K2A, PITPNB, PITX2, PKNOX1, PLCD3, PLCH2, PLD3, PLOD1, PLP2, PLPBP, PLSCR4, PMM2, PMPCA, PMVK, PNMA8B, POLD3, POLE4, POLR2A, POLR3GL, POMP, PPIE, PPIP5K1, PPP4R2, PPP4R3A, PPP5C, PPT1, PRAF2, PRCP, PRDM2, PRDM6, PRKCQ, PRMT5, PROCR, PRPS1, PRR14L, PRR5L, PRRT3, PRSS12, PRUNE2, PSMD10, PTCH2, PTGER3, PTN, PTRH1, PTX4, PUDP, PURG, PWWP3B, PXYLP1, QPCTL, RAB13, RAB1A, RAB40B, RAB40C, RAB8A, RABGAP1L, RABGGTA, RACGAP1, RAD1, RAD51AP1, RAD51C, RALB, RANGRF, RAP1A, RAP2B, RBFA, RBFOX3, RDH13, REM1, REPS2, RERG, REST, RFWD3, RHNO1, RHOC, RIMKLB, RIMS1, RINT1, RIPOR2, RIPPLY1, RIT1, RNF10, RNF121, RNF138, RNF139, RNF141, RNF208, RNF25, RNF44, RNMT, RO60, ROPN1, RORA, RPA3, RPL15, RPL7L1, RPL9, RPLP2, RPN2, RPP14, RPP38, RPRD1B, RPRM, RPS3, RPS8, RPS9, RPSA, RPUSD1, RSL1D1, RSL24D1, RSPO2, RTN2, RTN3, RTN4RL2, RUSC1, RWDD2B, RXYLT1, S100A1, SAMD12, SAMD4B, SAR1A, SATB1, SCARA5, SCLT1, SCN3B, SCOC, SCUBE1, SDHAF3, SDHC, SDSL, SEC24B, SEC62, SELENBP1, SELENOI, SELENOT, SEMA3D, SEMA4A, SEMA6B, SEMA7A, SERGEF, SERINC4, SERP1, SERPINH1, SF3B3, SGF29, SGSM3, SHISA3, SHMT1, SHQ1, SIGMAR1, SIK2, SIKE1, SIX1, SLC16A12, SLC25A13, SLC25A44, SLC25A53, SLC30A4, SLC33A2, SLC35A4, SLC35E1, SLC35E3, SLC39A6, SLC39A8, SLC4A4, SLC66A1, SLC6A6, SLC9C2, SLF2, SLX4, SMG6, SMIM13, SMOC1, SNAPC5, SNCA, SNN, SNRK, SOX5, SPARC, SPIN1, SPINT2, SPOP, SPRYD7, SRBD1, SRD5A3, SRPX2, SRRD, SRXN1, ST8SIA2, STAT3, STK33, STK35, STN1, SUCLA2, SUGCT, SULF1, SULT1A1, SULT6B1, SUN3, SUSD5, SWI5, SWSAP1, SYAP1, SYNGR1, SYNRG, SYT3, SYT9, TADA2A, TAF11, TAOK1, TARDBP, TBC1D16, TBCCD1, TBL1X, TBL2, TCEA1, TCF19, TCTA, TENM4, TFPI2, TGFB3, TGFBR1, THAP5, THG1L, THRSP, TICAM2, TIGD7, TIMELESS, TKT, TLL2, TLX2, TM2D2, TM9SF1, TM9SF2, TM9SF3, TMCC2, TMCO1, TMED4, TMED6, TMEM121, TMEM128, TMEM144, TMEM150C, TMEM168, TMEM170A, TMEM185A, TMEM216, TMEM267, TMEM38B, TMEM41A, TMEM52, TMT1B, TMTC1, TOB1, TOGARAM1, TOMM34, TP53RK, TPP2, TPPP3, TRAIP, TRAM1L1, TRAPPC2L, TRHR, TRMT10A, TRPM6, TSC22D3, TTC23L, TTC39A, TTC9C, TTF2, TUBB6, TWSG1, TXLNA, TXLNG, TXNDC12, TXNDC16, TXNL4A, TYK2, U2AF1L4, UAP1, UBA2, UBE2G1, UBE2Z, UBN1, UCN, UGCG, UGT1A1, UHMK1, URB2, UROC1, UROS, USP15, USPL1, UTY, VCF1, VIL1, VWC2L, WDCP, WDHD1, WDR64, WDR73, WDR77, WDR93, WFIKKN2, WNK2, WTIP, XKR5, XPNPEP2, XPO1, XPO7, YIF1A, YWHAB, YWHAH, YWHAQ, ZAR1L, ZBED1, ZBED6, ZBTB26, ZBTB3, ZBTB33, ZBTB34, ZBTB42, ZBTB48, ZBTB9, ZC4H2, ZFAND2B, ZFPM1, ZFX, ZHX1, ZIC3, ZMYND10, ZMYND12, ZNF10, ZNF140, ZNF16, ZNF23, ZNF281, ZNF300, ZNF354A, ZNF362, ZNF432, ZNF436, ZNF449, ZNF581, ZNF652, ZNF655, ZNF674, ZNF677, ZNF75A, ZNF786, ZNF79, ZNF800, ZNF81, ZNF891, ZNHIT6, ZRSR2, ZW10

Column: 12864_2018_5089_MOESM2_ESM.xlsx-Diet-by-Sex-hgnc_symbol
Genes (1431): ABCA10, ABCB5, ABCG1, ABHD15, ABHD6, ABITRAM, ACACA, ACADSB, ACBD3, ACBD6, ACLY, ACO1, ACOT11, ACOT2, ACSBG1, ACSM1, ACSS2, ACSS3, ACTL8, ACTR2, ACTR3, ACTR8, ACVR1C, ADAM10, ADAMTS12, ADAMTS16, ADCY6, ADCY8, ADGRA2, ADGRL1, ADGRL2, ADGRL3, ADH5, ADIG, ADIPOQ, ADIRF, ADORA1, ADRB1, AEBP2, AGMO, AGPAT2, AGPS, AGTR2, AHI1, AK4, AK5, AKAP11, AKAP8, AKT3, ALDH16A1, ALDH1L1, ALDH8A1, ALDH9A1, ALDOA, ALG9, ALPK1, ALS2, ANGPTL5, ANKEF1, ANKRD1, ANKRD27, ANKRD29, ANKRD33B, ANP32A, ANTXR2, ANXA2, AOC1, AOC3, AP1S3, APEX1, APLNR, APOE, APOL6, APOOL, AQP3, AQR, ARFGAP2, ARFGAP3, ARFGEF3, ARHGEF2, ARHGEF33, ARHGEF4, ARID1B, ARL16, ARL4C, ARMC1, ARMC6, ARMCX1, ARMCX2, ARPC5, ARPP19, ARRDC2, ARSJ, ASGR1, ATAD2, ATAD5, ATE1, ATF5, ATG12, ATG4C, ATG9A, ATP10D, ATP2A1, ATP2C1, ATP5MJ, ATP6V0B, ATP6V1C2, ATP6V1D, ATP8A2, ATP8B1, ATR, AXIN2, B3GNT6, B4GALT6, BAALC, BACH2, BAHD1, BCAS4, BCHE, BCKDHB, BCLAF1, BDNF, BEAN1, BEND7, BICD1, BIRC6, BKGD, BLK, BLOC1S6, BMP7, BMX, BOP1, BPGM, BPNT2, BRIX1, BRSK1, BRWD1, BTBD8, BTG3, BTNL9, BUB1, C1GALT1, C1QTNF7, C1R, C1S, C21orf58, C3, C3AR1, C3orf18, C3orf49, C4orf33, C5orf24, C5orf52, C6, C8orf33, CA10, CA4, CA5B, CACHD1, CACNA1S, CACNA2D2, CACNG6, CALCRL, CALHM2, CALML4, CALN1, CAMK1D, CANX, CAPN3, CARD11, CASP8AP2, CAT, CATSPERB, CAV1, CAV2, CAVIN2, CCBE1, CCDC102A, CCDC112, CCDC146, CCDC157, CCDC158, CCDC25, CCDC3, CCDC40, CCDC88A, CCDC97, CCL1, CCL19, CCND2, CCNE2, CCNF, CCNI2, CCNJ, CCP110, CCR10, CD163, CD248, CD55, CD59, CD8B, CD9, CDC26, CDC27, CDC40, CDC42BPA, CDC42EP5, CDC50A, CDC6, CDH10, CDH11, CDH17, CDH2, CDH22, CDHR4, CDIP1, CDK1, CDK13, CDK5, CDK6, CDKN1C, CDO1, CDON, CELF4, CENPC, CENPI, CENPM, CENPX, CEP112, CEP15, CEP192, CERS5, CFAP119, CFAP410, CFAP69, CFAP91, CGREF1, CGRRF1, CH25H, CHL1, CHMP5, CHRDL1, CHRNA6, CHST13, CHST2, CHST7, CHSY1, CIAO1, CIDEA, CIDEB, CIDEC, CIMAP1C, CIMIP2A, CIMIP6, CIPC, CIST1, CKAP5, CKB, CLCA4, CLDN10, CLDN11, CLEC2L, CLIC2, CLTB, CLTC, CLU, CMTM3, CNOT4, CNTN1, CNTNAP1, COL11A2, COL12A1, COL3A1, COL4A2, COL6A6, COL8A2, COLQ, COMMD2, COMTD1, COPB1, COPS7A, CPD, CPE, CPNE8, CREG1, CRISP3, CROT, CRTAP, CRYBG1, CRYZL1, CSKMT, CSNK1G3, CSTF2, CTDSPL, CTHRC1, CTSK, CTTNBP2, CTXN3, CX3CL1, CXADR, CXCL12, CYB5A, CYLD, CYP1B1, CYP2U1, CYP51A1, CYP8B1, DAPK2, DARS2, DCAF16, DCHS2, DCLK1, DCP2, DCTN4, DCX, DDB2, DDIT4, DDRGK1, DDX10, DDX3X, DEDD, DEGS1, DENND2D, DENND4A, DGAT2, DHCR24, DHFR, DHRS4, DHX40, DIPK2A, DIS3L2, DMGDH, DMXL2, DNAAF11, DNAAF4, DNAAF5, DNAAF6, DNAH10, DNAJC18, DNAJC25, DNMBP, DOC2B, DONSON, DORIP1, DPM2, DPT, DPY19L1, DRAM2, DRC11, DSP, DTL, DTNBP1, DUSP16, DUSP29, DUSP4, DYNC1LI2, DYNC2LI1, DYNLT2B, DYNLT3, DZIP3, EAF1, EAF2, ECE1, ECHDC2, ECM1, ECM2, ECRG4, EDA2R, EDN1, EDNRB, EEF1A1, EEPD1, EFCAB6, EFNA3, EFNB1, EFNB2, EFR3A, EFS, EIF1AD, EIF4E, EIF5A2, ELOVL5, ELOVL6, ELP3, EMILIN2, EML4, ENO3, ENOX1, ENPP4, ENTREP1, EPAS1, EPHA4, EPHB4, EPHX1, ERAP1, ERI2, ERP27, ESRP2, ESYT1, EVPL, EXD1, EXOC3L4, EYA3, F13A1, F3, FABP4, FABP5, FADS6, FAIM2, FAM107B, FAM124A, FAM149A, FAM151A, FAM170A, FAM171A1, FAM171B, FAM221B, FAM241A, FAM47E, FANCE, FAR1, FASN, FAT1, FBLN1, FBLN2, FBN1, FBP1, FBXL13, FBXL15, FBXW2, FBXW5, FCGR2B, FER, FEZ2, FFAR4, FGD3, FGF7, FGFR2, FGL2, FHDC1, FHIP2A, FHOD3, FLRT3, FMNL2, FMO3, FMO5, FNBP1, FNDC5, FOLR2, FOXC2, FOXF1, FOXP1, FRRS1L, FRS2, FSHR, FSTL1, FTH1, FYB1, FYB2, FZD1, FZD5, FZD6, FZD7, G0S2, G3BP1, G6PD, GALM, GALNT16, GAPT, GAR1, GAST, GCC2, GDA, GDPD1, GDPGP1, GEN1, GFRA2, GIMAP5, GIMAP7, GJA1, GLB1, GLI3, GLP2R, GLRX2, GLRX5, GLYAT, GMFB, GMNN, GNA13, GNAI1, GNAI2, GNAI3, GNAO1, GNB4, GNB5, GNG2, GNL2, GOLGA7, GPAT3, GPC3, GPC6, GPD1, GPI, GPM6A, GPM6B, GPR108, GPR4, GPR65, GPR83, GPRIN3, GPSM1, GRHL1, GRK3, GRM4, GSAP, GSDMB, GSR, GSTM2, GSTO1, GSTT2, GTF2A1, GTF2F1, GTF2H4, GTF2H5, GTF3C3, GTPBP8, GUSB, GYG2, GYS1, H2AC6, H2AX, H2BC3, H2BC5, H3-3B, H3-5, H4C16, HACL1, HAS2, HAUS1, HAUS6, HBEGF, HCAR1, HCCS, HDHD2, HDIP1, HEATR9, HELZ, HERC4, HERPUD2, HHIPL1, HIF3A, HILPDA, HIRIP3, HLA-DOB, HMGCR, HMGCS1, HMGN1, HNF4G, HNRNPA3, HOGA1, HOXB2, HOXC8, HP, HPS3, HRH1, HRH2, HS3ST1, HSBP1, HSD11B1, HSD17B11, HSD17B12, HSD17B8, HSDL1, HSF5, HSP90B1, HSPA5, HSPB3, HSPB8, HTATIP2, HTR7, HTRA1, HYAL4, HYKK, ICAM3, ICMT, IDH1, IFNAR1, IGF1, IHO1, IKZF4, IL13RA1, IL17D, IL1R1, IL27RA, IL2RA, IL6R, ILF2, ILF3, IMPDH1, INHA, INHBA, INO80B, INPP5D, INTS4, INTS8, IQCB1, IRAG2, IRF6, IRGQ, ISM1, ISOC2, ITCH, ITGA11, ITGA6, ITGAM, ITGB1, ITGB4, ITGBL1, ITK, ITPK1, ITSN2, JAK2, JAM2, JCAD, JMJD6, JTB, KASH5, KBTBD11, KCNA3, KCNC4, KCNH3, KCNK1, KCNK17, KCTD12, KCTD14, KDR, KERA, KHDRBS3, KIAA0930, KIAA1549, KIDINS220, KIF11, KIF18A, KIFC3, KIT, KITLG, KLB, KLF15, KLF8, KLHDC1, KLHL13, KLHL5, KLHL9, KLRK1, KNTC1, KPNA5, L1CAM, LACC1, LACTB, LAMA2, LAMA4, LAMP3, LARS1, LASP1, LBP, LCN1, LCTL, LDHD, LETM2, LGALS12, LGALS3BP, LHCGR, LIMD2, LIPE, LITAF, LLPH, LNP1, LONRF1, LONRF3, LOX, LPCAT2, LPGAT1, LPIN1, LPL, LRAT, LRATD1, LRP1, LRRC28, LRRC3, LRRC3B, LRRC40, LRRC66, LRRC75A, LRRC8B, LRRD1, LRRFIP1, LRRIQ3, LRRN1, LSM8, LTO1, LY96, LYL1, LYN, MACIR, MACROD1, MAD2L1, MAGI3, MAL2, MALSU1, MAMDC2, MANBA, MANEA, MANEAL, MANF, MAP1A, MAP2K5, MAP2K6, MAP3K1, MAP7, MARCHF5, MARCKS, MAT2B, MBNL2, MBNL3, MCAM, MCM3AP, MCM6, MCOLN3, MCRIP1, MDFI, MDFIC, MDGA1, MECOM, MEIOB, MEOX2, MEST, METRNL, MFNG, MGAT3, MGST1, MGST3, MID1, MIEF2, MIER1, MINDY2, MINDY3, MINPP1, MIS12, MIS18A, MLLT3, MLST8, MMP14, MMRN1, MMS19, MND1, MNMIP1, MNS1, MOB1A, MORF4L1, MPV17L, MRAS, MRPL16, MRPL3, MRPL4, MRPL41, MRPS14, MRPS25, MRPS5, MS4A2, MS4A8, MSH4, MSL1, MSR1, MST1, MSTN, MSX1, MTAP, MTFR2, MTHFS, MTMR9, MTREX, MTUS2, MUL1, MYADM, MYBL1, MYC, MYCT1, MYLK2, MYLK4, MYNN, MYO1A, MYO1B, MYO1F, MYO5A, MYO5B, MYO9A, MYOF, MZT1, NAA15, NAAA, NAB1, NADK, NALCN, NAP1L1, NBN, NCEH1, NCF2, NCS1, NDNF, NDRG1, NDST3, NDUFA10, NDUFS6, NECTIN3, NECTIN4, NFKBIA, NGF, NHERF4, NHS, NHSL1, NIBAN2, NINJ1, NIP7, NIPA1, NIPAL3, NKAP, NKX6-3, NME1, NOC3L, NOVA1, NPC2, NPDC1, NPR1, NPR3, NPRL2, NR2F1, NR2F2, NRARP, NRDC, NRG2, NRP2, NRXN2, NSL1, NTRK2, NUDT12, NUP155, NUP205, NUP42, NUPR2, OAF, OCIAD1, ODR4, OLFML1, OLR1, OMD, OOEP, ORAI3, OSCAR, OTOA, OVCH1, OXCT1, OXR1, P2RX7, P2RY2, P4HA1, P4HTM, PADI1, PAICS, PAK3, PAK4, PALM3, PAPSS2, PAQR3, PAQR6, PAQR9, PARD6A, PARD6B, PARD6G, PBK, PBX3, PCBD1, PCBP4, PCDH15, PCDH19, PCDH7, PCDHA13, PCDHGA2, PCDHGA5, PCDHGB1, PCED1B, PCGF2, PCGF5, PCK1, PCK2, PCOLCE2, PCYT1B, PDCD4, PDE10A, PDE3B, PDE9A, PDGFC, PDGFD, PDIA4, PDPN, PDS5A, PDS5B, PEBP4, PELI1, PENK, PEX3, PFKFB2, PGAM2, PGD, PGM1, PHACTR2, PHF19, PHF2, PHF6, PHKA1, PHKG1, PHLPP2, PI16, PI3, PIBF1, PICALM, PIGA, PIK3CA, PIK3CG, PILRA, PIP4K2A, PITPNB, PITX1, PKM, PLA2G4A, PLAC9, PLAGL1, PLBD1, PLCH2, PLCXD3, PLEKHD1, PLEKHF1, PLIN1, PLOD2, PLS3, PLXNA4, PMP22, PNCK, PNPLA3, PODNL1, POFUT4, POLR1H, POLR2L, POMP, PON2, POSTN, PPARG, PPFIA2, PPIC, PPID, PPM1E, PPM1N, PPP1R11, PPP1R18, PPP1R1B, PPP1R7, PPP1R8, PPP2R1B, PPP4R3A, PPT2, PRDM6, PRDX2, PREX2, PRICKLE2, PRKAR2B, PRKCB, PRNP, PROKR1, PRR19, PRR5L, PRRG1, PRRX1, PRSS12, PRUNE2, PSD4, PSEN1, PTCH2, PTGER3, PTMA, PTN, PTP4A3, PTRHD1, PTTG1, PTTG1IP, PTX4, PUF60, PUM2, PURB, PWWP3B, PYGM, PYM1, QDPR, QKI, QPCTL, QSER1, RAB11A, RAB11FIP2, RAB1A, RAB28, RAB3B, RAB3D, RAB8A, RABGGTA, RAD1, RAD21, RAD51C, RALB, RALGAPA2, RAMP2, RANBP17, RAP1A, RAP1B, RAP2B, RAP2C, RARRES2, RASGRP4, RASSF4, RASSF5, RB1, RBM11, RBP4, RC3H2, RCN1, REEP3, RELN, REM1, REPS1, RERGL, RESF1, REST, RFWD3, RFX4, RGL2, RGS9, RHEX, RHNO1, RHOA, RHOH, RIOK3, RIT1, RNASE4, RND2, RND3, RNF111, RNF141, RNF168, RNF187, RNF38, RNMT, RO60, ROCK2, ROR2, RPA3, RPL15, RPL3, RPL36AL, RPL5, RPL9, RPP14, RPRD1B, RPS15, RPS19BP1, RPUSD1, RRAS2, RRS1, RSBN1L, RSL24D1, RSPH3, RTN2, RTN3, RTN4, RTN4R, RTRAF, RUNX2, RYR2, S100A10, S100A11, SAMD15, SAR1A, SCART1, SCD, SCIMP, SCMH1, SCN9A, SCOC, SCRN1, SDF2L1, SDK2, SEC23IP, SELP, SEMA3A, SEMA4A, SEMA4F, SEMA7A, SERINC4, SERP1, SERPING1, SERTAD3, SESN2, SFRP4, SGIP1, SGK2, SGPP1, SGSM3, SH2D2A, SH3BP4, SH3BP5, SH3GL2, SHE, SHISA3, SHKBP1, SHOX2, SHPRH, SHQ1, SHTN1, SIDT1, SIK2, SIKE1, SIPA1L2, SIRPA, SKIL, SLAIN1, SLC11A1, SLC16A11, SLC16A12, SLC16A13, SLC16A2, SLC16A5, SLC1A1, SLC20A2, SLC22A17, SLC22A31, SLC22A4, SLC24A5, SLC25A12, SLC25A13, SLC25A22, SLC25A24, SLC25A35, SLC27A3, SLC28A1, SLC30A4, SLC35B4, SLC35D1, SLC35E3, SLC35F3, SLC36A4, SLC37A4, SLC39A2, SLC39A6, SLC4A9, SLC6A6, SLC71A1, SLC9A7, SLCO4C1, SLF2, SMAD4, SMAD5, SMC2, SMCO1, SMIM10, SMIM3, SMOC1, SMPD3, SMTNL2, SNCG, SNPH, SNRPA1, SNX4, SNX9, SOBP, SOX5, SPAG7, SPARC, SPATA13, SPATA24, SPATA6L, SPINT2, SPOP, SPRED1, SPSB2, SPTLC1, SPTLC3, SRD5A1, SRD5A3, SRPX2, SS18, ST14, ST3GAL2, ST8SIA5, STAT6, STK35, STK38, STK4, STMN1, STS, STX11, STX3, SUCO, SULF2, SULT1A1, SULT6B1, SUMF1, SUN3, SUSD5, SV2A, SYCP3, SYDE2, SYNGR1, SYT9, TACC3, TAGAP, TARM1, TBC1D16, TBC1D23, TBC1D9, TBCA, TBCE, TBX6, TC2N, TCEAL4, TCF19, TCF4, TCF7, TDRD10, TDRP, TECTB, TEKTIP1, TENM4, TENT5A, TESPA1, TFEB, TFEC, TFPI2, TGFB2, TGFBR1, TGFBR3, TGM3, TH, THAP5, THEM4, THNSL1, THRSP, THSD1, THY1, TIAM1, TIE1, TIGD7, TIGIT, TIMCC, TIMELESS, TIMM8B, TIMP2, TKT, TLK1, TLL1, TM4SF1, TM7SF2, TM9SF2, TMCC3, TMCO1, TMED4, TMED9, TMEM106B, TMEM106C, TMEM11, TMEM128, TMEM156, TMEM168, TMEM170A, TMEM176A, TMEM176B, TMEM220, TMEM223, TMEM250, TMEM266, TMEM60, TMEM70, TMSB10, TMSB4X, TMTC1, TMX2, TMX3, TNFSF12, TNFSF4, TNNC2, TNNI3, TOGARAM1, TOMM34, TOP2A, TOP2B, TOR1AIP2, TOX, TPPP3, TRAPPC1, TRARG1, TRERF1, TREX1, TRIM36, TRIT1, TRMT10A, TRMT1L, TRPC5, TRPM6, TSACC, TSHZ2, TSPAN11, TSPAN12, TSPAN13, TSPAN15, TSPAN2, TSPO, TTC32, TTC9C, TTPA, TTPAL, TUBA1C, TUBA4A, TUBB2A, TUFT1, TWSG1, TXNDC12, TXNDC5, TYK2, UBA2, UBA5, UBALD2, UBE2W, UBQLN1, UBXN1, UFSP1, UGCG, UGGT1, UPF3B, USF2, USP14, USP2, USP3, USP5, USP6NL, USPL1, UTP15, VAMP5, VCAM1, VEPH1, VIM, VPS26C, VPS36, VPS45, VSNL1, VWA5A, VWCE, WASF3, WASHC4, WASHC5, WASL, WDHD1, WDR36, WDR83, WDR86, WDR93, WDSUB1, WFIKKN2, WHRN, WIF1, WIZ, WNT5A, WWOX, XBP1, XKR5, XPNPEP2, XPO1, XRCC3, XRCC6, XYLT2, YTHDF3, YWHAB, YWHAQ, YWHAZ, ZAP70, ZBTB32, ZBTB33, ZBTB37, ZBTB5, ZDHHC2, ZDHHC9, ZFP36L1, ZFYVE16, ZFYVE19, ZHX1, ZHX2, ZIC2, ZKSCAN1, ZKSCAN2, ZMAT1, ZMAT4, ZNF197, ZNF219, ZNF280C, ZNF280D, ZNF300, ZNF35, ZNF354A, ZNF423, ZNF432, ZNF446, ZNF473, ZNF581, ZNF593, ZNF624, ZNF644, ZNF677, ZNF684, ZNF786, ZNF79, ZNF792, ZNF81, ZNF814, ZNF891, ZRSR2, ZW10, ZWILCH

Column: 12864_2018_Article_5089.nxml--Gene_symbol
Caption: significant DEG for the effect of interaction diet-by-weaning and diet-by-vaccination are summarized in Table **4**  10 most differentially Expressed Genes1 in the blood for biologically relevant contrastsDEG for effect of interaction diet-by-weaningUSF3STARD6PHC3BRMS1LMPV17LNBEAL1C5H12orf4INO80DTIGD3KLRK1DEG for effect of interaction diet-by-vaccinationLOC104968634GPR161KLRF1PMCHPIK3C2GKRT24PRRT3QRICH2HIST2H2ABOASL
Genes (36): ACTL8, ANOS1, AQP4, ARID1B, ATP6V0D1, CD3G, CHN1, EIF2S3, ETFRF1, ETNPPL, FAAP24, FZD5, GCGR, GPC4, ICMT, KDM6A, LAT, MLX, RASD2, RASL10B, RIMS1, RTF2, SLC2A1, SLCO3A1, SMIM11, SPATA1, SRD5A3, SYAP1, SYT3, TMCC2, TRAPPC6B, TSPAN7, TXLNG, USP9X, ZBED1, ZRSR2
